Paper: PMC12905572
Source: Rummagene, which extracts columns of genes from supplementary tables. Genes are given as human symbols even where the study used another organism, and not in the table's order.

Column: ijbsv22p1717s1.pdf-6-Abbreviations
Genes (13): IDI1, MVD, PMVK, SOAT1, SQLE, HMGCR, HMGCS1, ACAT2, LDLR, ABCA1, ACAT1, MVK, FDPS

Column: ijbsv22p1717s1.pdf-16-Gene
Genes (13): FDPS, SQLE, MVK, ACAT1, ABCA1, MVD, HMGCR, LDLR, HMGCS1, IDI1, PMVK, ACAT2, TAF15
